Paper: PMC4401517
Gene lists read by software from the paper's tables and supplementary files (Rummagene). Names were converted to human gene symbols, whatever the organism studied; row order is not kept.

Column: pone.0123624.s002.xlsx-Sheet1-Total_Genes_Cross_Tabulated
Caption: genes with divergence values of e > 0.15 with several lists of genes (Supplementary **S2 Table**)  This file (Excel format) contains the full set of previously described HIV-related genes utilized to construct results presented in Table 1.(XLSX)  Click here for additional data file
Genes (20): ICAM4, LPL, EFR3A, CTSZ, CDK9, LYPLA1, SLC35B1, ANKRD30A, GTF2H1, PARVA, CYP26B1, CXCL12, DAPK2, TRIM32, GORASP2, BCAR1, NME6, TM9SF2, DSP, PIGX
